Paper: PMC12554418
Gene lists read by software from the paper's tables and supplementary files (Rummagene). Names were converted to human gene symbols, whatever the organism studied; row order is not kept.

Column: JAH3-14-e032483.nxml-Table_2-Gene_ID
Genes (22): PLCD1 MLH1 XDH DAPK2 SF3B3 ATXN1L GAD2 DAXX ABCB4 MMP8 TFE3 SGCZ SAFB2 POLR2B PTCH1 ERBB4 DCC MMS19 IQGAP3 RELA SETD2 COL4A5

Column: JAH3-14-e032483.nxml-Table_4-Gene_ID
Genes (7): MYLK PKD1 SERPINH1 COL4A1 COL5A2 FBN1 TYK2

Column: JAH3-14-e032483-s001.xlsx-Table_S1-Gene_ID; JAH3-14-e032483-s001.xlsx-Table_S3-Gene_ID
Genes (100): RRP9 ADGRF1 B4GALT3 DNAJB5 NUS1 MLH1 CDH6 AAK1 F9 KIAA1549 ANO2 RGSL1 ZNF318 RELA MTCL2 CCDC178 TNFSF10 SLC22A1 MMS19 SPIN4 FAM199X CSMD1 MKRN2 OR4C16 DAPK2 MPP2 ADCY7 FRMD7 NFE2L1 PCCA ANK2 AKR1A1 SAT1 SELENOO ANKRD34B CYP2W1 TNS3 GAD2 ARID2 HEXD PRB4 USH2A SF3B3 VPS13B IGSF3 IL12A ALMS1 ZNF587 ERBB4 SGCZ SETD2 ANKLE2 COL4A5 ABHD14A ATXN1L GALNT2 DSG1 POLR2B XDH PTCH1 WDR87 AFAP1 RAB11FIP1 ABCB4 SPTB IQGAP3 DAXX MRNIP C21orf140 DCC SSBP4 TFE3 PLCD1 CCT3 PITPNM2 MMP8 DNMBP STAT6 ACSM2B MAEL SAFB2 UNC93B1 RAB41 MGAT3 TTN WDR49 IQCH PABIR3 ADGRF4 OR9K2 TTC7B EPHA7 TSSK1B SI MDFIC ASAH2 ENTREP1 CUZD1 IARS2 ARHGEF3
